Paper: PMC6682648
Gene lists read by software from the paper's tables and supplementary files (Rummagene). Names were converted to human gene symbols, whatever the organism studied; row order is not kept.

Column: fendo-10-00521.nxml--Gene_symbol
Caption: target genes, 12 common genes were identified based on a Venn diagram (Figure 5A, **Table 4**)  Targets genes of E2, VEGF, and MDSC identified by CTD networkVEGFATGFb1MMP9NOS2SRCSTAT3JAK2S100A9FOXP3HIF1ACXCR2CXCR1
Genes (11): S100A9, CXCR2, CXCR1, SRC, MMP9, STAT3, JAK2, HIF1A, VEGFA, FOXP3, NOS2
